Gene lists read by software from the paper's tables and supplementary files (Rummagene). Names were converted to human gene symbols, whatever the organism studied; row order is not kept.

Genes (14): MBP, APC, PLP1, TUBB3, NEFM, MOG, MAG, ACAN, CSPG4, S100B, CNP, GFAP, GALC, COL2A1
Column: 12967_2021_2857_MOESM2_ESM.docx-0-Cell_Markers
Caption: chondrocytes, and OLs in these four groups of cells. The results showed that in NG**2**  Additional file 2: Table S1. Cell markers in the NG2+/− and A2B5+/− cells

Paper: PMC8088696
